Paper: PMC10646096 (part 3 of 3)
Source: Rummagene, which extracts columns of genes from supplementary tables. Genes are given as human symbols even where the study used another organism, and not in the table's order.

Column: 41467_2023_43262_MOESM5_ESM.xlsx-Demongrp_082521_TMTFinal-GN
Caption: E**2**  Supplementary Data 2
Genes (89): ANXA6, ATRX, RBM17, RNASEL, RPL5, SMARCA4, HSP90AA1, RAP1GDS1, ANK3, NDRG1, PCNA, PSMC3, IVD, SLC25A4, ATM, ERC1, VDAC1, GAPDH, ECHDC1, NPEPPS, CBX3, ASCC3, PFKM, HSPA9, PPP5C, ACAD11, PTGFRN, PCBP2, NBAS, YWHAZ, TRRAP, H2AX, LARS1, TPT1, COPS3, CERT1, HSP90AB1, TXN, HEXA, ATP1A2, EEA1, KTN1, PMPCA, CLTCL1, NCDN, GFM2, PHKA2, MTHFD1L, MACF1, MDC1, CLASP2, USP5, PLEC, USP9X, H2BC21, FANCI, MBD3, ENO1, GOLGA4, PARP1, CBX1, YWHAB, TMF1, ARID3B, CARS1, ASAH1, PTK2B, TUBA1A, TMED9, CLUH, MYH10, EIF3A, PA2G4, SYNE2, GGA1, CCT2, TLE3, CTNNA1, ATG5, MYO18A, ARF3, IPO7, CNTRL, RPS27A, DCTD, GMPS, RANBP2, DBI, STIP1

Column: 41467_2023_43262_MOESM5_ESM.xlsx-Demongrp_030422_TMT-GN
Caption: E**2**  Supplementary Data 2
Genes (64): RREB1, AP2B1, SLC25A4, TMPO, SUCLG1, PDIA4, SOX11, KHSRP, H2AX, IARS1, MKI67, NUCLEOLIN, CYFIP1, H2BC21, SRP72, TCEA1, CDK11B, RPL24, CKB, RARS1, ATE1, SLC25A11, MAPK1, PARK7, POGZ, HNRNPK, SHMT2, AP2A1, MATR3, CBX1, HSP90AB1, MYH14, H2BC11, SRRM2, H2AC20, H2BC1, DNTTIP2, PGM2, SOWAHC, TECR, DNAJC19, KPNB1, H2AC7, RPS27A, XRCC5, SPTBN4, INTS13, ROCK1, PKM, NPM1, LRPPRC, KRR1, LYAR, GAPDH, EEF1A2, HSPA4, RPL3, YWHAE, FXR1, LMNA, GGPS1, CAP1, RPLP0, TNPO1

Column: 41467_2023_43262_MOESM5_ESM.xlsx-Demongrp_101321_hTMT-GN
Caption: E**2**  Supplementary Data 2
Genes (47): STAT1, MCM2, ZNF732, TUBA1A, RARS1, NUCLEOLIN, DNAJC13, HARS1, GLG1, CHD1L, RPS4X, DSP, ATP1A4, PSAT1, USP16, TRMT10C, RPAP3, OCRL, RPL5, RPS27A, TPM4, ANKRD17, ARF3, PPHLN1, DNAH5, SMC6, DYNC1H1, UBC, ADAR, AHNAK, F2RL1, GOT2, CALU, KHDRBS2, MICAL2, H2AX, LPCAT2, RAPGEF2, H2BC21, ARPC1A, TP53BP1, TSNAX, TRIP11, AP1B1, MATR3, MIA3, PPFIBP1
